Gene lists read by software from the paper's tables and supplementary files (Rummagene). Names were converted to human gene symbols, whatever the organism studied; row order is not kept.

Genes (5): HMOX1, IL6, NFE2L2, NQO1, TNF
Column: fvets-09-907299.nxml--Unnamed_0
Caption: sequences reported in GenBank. The primer sequences used in this study are listed in **Table 2**  Primer sequences of the genesIL-1βIL-6TNF-aAMPKαNFE2L2HMOX1NQO1β-actin

Paper: PMC9196631
